Gene lists read by software from the paper's tables and supplementary files (Rummagene). Names were converted to human gene symbols, whatever the organism studied; row order is not kept.

Genes (784): ABCC1, ABCC4, ABCE1, ABCF1, ABI1, ABRACL, ACAD8, ACADS, ACADSB, ACADVL, ACAP1, ACBD3, ACOT7, ACP2, ACTL6A, ACTR1A, ACVR1, ADA, ADAM10, ADAM9, ADPGK, AGA, AGFG1, AHSG, AIP, AK2, AKR1A1, ALDH2, ALDH3B1, ALDH4A1, ALDH6A1, ALOX5, ALOX5AP, AMBP, AMPD3, ANGPT1, ANKRD13A, ANKS1A, ANO6, ANP32B, ANP32E, ANXA11, ANXA4, ANXA6, ANXA7, AP3B1, APBB1IP, APEH, APEX1, API5, APIP, APMAP, APOBEC3G, APOBR, APOOL, APRT, ARF1, ARFGEF2, ARG1, ARHGAP1, ARHGAP18, ARHGAP45, ARID1A, ARL8A, ARPC1B, ARPC3, ARRB1, ARSA, ASAH1, ATG9A, ATIC, ATOX1, ATP5F1A, ATP5PO, ATP6AP1, ATP6V1A, ATP6V1E1, ATP8A1, ATXN10, ATXN2L, AZU1, BASP1, BAX, BECN1, BLMH, BLVRA, BPI, BRK1, BROX, BSG, BST1, BTN3A2, C1QBP, C1R, C3, C4B, C4BPA, CA1, CA4, CALHM5, CALM3, CALU, CAMK2D, CAMP, CANT1, CANX, CAP1, CAPNS1, CASP1, CAT, CAVIN2, CBR1, CCT2, CCT4, CCZ1, CD14, CD151, CD177, CD226, CD247, CD37, CD3E, CD40, CD40LG, CD46, CD47, CD55, CD58, CD59, CD63, CD69, CD99, CDC42, CDC50A, CDS2, CEACAM6, CEACAM8, CELF2, CFH, CFL1, CFP, CHI3L1, CHIT1, CHP1, CIB1, CIRBP, CLCC1, CLDN5, CLEC12A, CLEC1B, CLEC2L, CLTB, CLU, CNBP, CNST, COMMD9, COPG1, CORO1C, CP, CPNE2, CPNE3, CPVL, CR1, CREG1, CRELD1, CRIP1, CRISP3, CRYZL1, CSRP1, CSTA, CSTB, CTBP1, CTPS1, CTSG, CUL5, CXCR1, CXCR4, CYB5B, CYBA, CYBB, CYCS, CYP4F3, DAGLB, DBI, DBNL, DCPS, DCTD, DCTN2, DCUN1D1, DCXR, DDX19B, DDX39A, DDX39B, DEFA3, DENND1C, DERA, DIABLO, DKC1, DMTN, DNAJB2, DNAJC13, DNAJC5, DNAJC7, DNM1L, DNPEP, DPP7, DTD1, DYNC1LI1, DYRK1A, DYSF, ECM1, EEF1A1, EEF1D, EEF2, EFHD2, EFR3A, EGF, EIF2A, EIF2B2, EIF2S1, EIF3A, EIF3B, EIF3F, EIF4A1, EIF4A2, EIF4G1, EIF4H, ELANE, ELMOD2, EMILIN1, ENDOD1, ENPP4, EPB42, EPDR1, EPHX1, EPX, ERGIC1, ERMP1, ETFB, EWSR1, F11R, F2RL3, FABP5, FAHD1, FAM234A, FBP1, FCGR3B, FGA, FGB, FGD4, FGG, FGR, FH, FHIT, FKBP1A, FN1, FNTB, FPR2, FUS, GALK1, GALK2, GBE1, GBP1, GCN1, GGCT, GGH, GIMAP1, GK, GLA, GLRX, GMPR2, GNAI2, GNAI3, GNAZ, GNPDA1, GNS, GOLT1B, GOT2, GP1BB, GP9, GRHPR, GRN, GRPEL1, GSK3A, GSR, GSS, GSTK1, GSTM3, GSTM4, GSTO1, GUCY1A1, GUSB, GYG1, GYS1, GZMA, GZMM, H2AZ2, H6PD, HADH, HADHA, HADHB, HBA1, HBB, HBD, HDGF, HEXA, HEXB, HIBCH, HINT1, HLA-A, HLA-C, HMGB2, HNRNPA0, HNRNPAB, HNRNPC, HNRNPK, HNRNPU, HP, HPCAL1, HPX, HRG, HSD17B10, HSPA1B, HSPD1, HSPH1, HTATIP2, HYI, HYOU1, IDH2, IDH3A, IFI30, INPP5A, ISG15, ISG20, ISYNA1, ITGA5, ITGA6, ITGAV, ITGB1, ITGB2, ITGB3, ITPA, JAM3, KARS1, KHDRBS1, KLC1, KPNA4, KRAS, LACTB2, LAMC1, LAMP1, LAMP2, LAMTOR2, LANCL1, LANCL2, LAP3, LASP1, LAT2, LCN2, LCP1, LDLRAP1, LGALS1, LGALS3BP, LGALS9, LIPA, LMAN1, LMNA, LNPK, LPCAT2, LPCAT3, LRRC59, LRRFIP1, LTBP1, LTF, LY6G6F, LY75, M6PR, MACROH2A1, MAN2B1, MAN2C1, MANBA, MANF, MAP4, MAPKAPK3, MAPRE1, MAPRE2, MAT2B, MBLAC2, MBOAT2, MCEMP1, MDH1, MESD, METAP1, MFSD6, MGAM, MGMT, MMP8, MMP9, MNDA, MNS1, MOB2, MOB4, MON1B, MPO, MRI1, MSRB3, MT-CO1, MT-CO3, MTCH1, MTHFD1, MTOR, MVP, MYCT1, NAGLU, NAP1L1, NAP1L4, NAXE, NCF1, NCSTN, NDUFA10, NDUFA11, NDUFA6, NDUFB4, NDUFB6, NDUFB8, NDUFS4, NDUFS8, NEDD8, NEK9, NID1, NID2, NIPSNAP3A, NLRC4, NME1, NME2, NPC2, NPM1, NPTN, NQO2, NRAS, NT5C2, NUBP1, NUDT16L1, NUDT21, NUP205, OGFR, OLA1, OLFM4, OLR1, OPLAH, ORM2, OSBPL3, OSTF1, OTULIN, OXCT1, P2RX1, PABPC1, PACSIN2, PADI2, PADI4, PARK7, PCBD1, PDAP1, PDCD6, PDGFB, PDLIM1, PDXDC1, PEAR1, PECAM1, PEF1, PFDN1, PFDN2, PGK1, PGLYRP1, PGM1, PGRMC2, PHB1, PHB2, PHGDH, PIK3C3, PIK3CB, PIK3R6, PIP4P2, PIP5K1C, PITHD1, PKHD1L1, PKM, PLAUR, PLBD1, PLEKHF2, PLEKHO2, PLG, PLIN3, PLOD1, PLSCR1, PLXNB3, PON1, PPIB, PPIF, PPP1R18, PPP1R3D, PPP1R7, PPP5C, PRDX2, PRDX4, PRG2, PRKAA1, PRKAB1, PRKCQ, PRMT1, PRNP, PROS1, PRPF19, PRPS1, PRSS57, PRTN3, PSMA4, PSMA7, PSMB3, PSMB4, PSMB5, PSMB6, PSMC1, PSMD11, PSMD5, PSMD7, PTBP1, PTGS1, PTPRC, PTPRJ, PTTG1IP, PTX3, PURB, PVALB, PYCARD, PYGB, QARS1, QPCT, QSOX1, RAB10, RAB11B, RAB11FIP1, RAB13, RAB14, RAB18, RAB1A, RAB1B, RAB21, RAB22A, RAB24, RAB2A, RAB2B, RAB31, RAB32, RAB33A, RAB35, RAB37, RAB3D, RAB3GAP2, RAB44, RAB4B, RAB5A, RAB5B, RAB5C, RAB6A, RAB6B, RAB7A, RAB8A, RAB8B, RAB9A, RABL6, RACK1, RALA, RALB, RALY, RAN, RAP1A, RAP1B, RAP2B, RBM25, RBM34, RETN, RGS18, RNASE2, RNASE3, RO60, RPA3, RPIA, RPL10A, RPL12, RPL14, RPL15, RPL23A, RPL3, RPL30, RPL6, RPLP0, RPS12, RPS2, RPS3, RPS4X, RPS5, RPS6, RPS6KA3, RPS9, RPSA, RRAS, RTCB, RTN2, RTN3, RUVBL1, RUVBL2, S100A8, S100P, SAMHD1, SAMM50, SAR1A, SAR1B, SCAMP1, SCARB2, SCARF1, SCFD1, SCFD2, SDCBP, SDHC, SEC23IP, SEC24D, SEC62, SELENOT, SELP, SEPTIN9, SERINC3, SERPINA1, SERPINA3, SERPINB1, SERPINB10, SERPINB6, SERPINC1, SERPINE1, SERPINE2, SERPING1, SERPINH1, SET, SF3A3, SFXN3, SGSH, SH3BGRL, SH3BGRL3, SH3BP1, SH3GLB1, SHC1, SIAE, SIGLEC5, SIPA1, SIRPA, SLC16A3, SLC25A1, SLC25A10, SLC25A11, SLC25A12, SLC25A15, SLC25A20, SLC25A24, SLC25A3, SLC2A1, SLC30A7, SLC33A1, SLC44A1, SLC44A2, SLC4A1, SLC6A4, SLC75A1, SLC9A1, SLC9A9, SMC3, SMIM1, SNCA, SNU13, SNX30, SOD1, SOD2, SPARC, SRM, SRSF4, SSBP1, SSRP1, STAMBP, STARD3NL, STIP1, STOM, STOML2, STRN3, STT3A, STT3B, SUB1, SWAP70, SYK, SYNCRIP, SYNRG, TAGLN2, TAPT1, TBCA, TBCB, TCIRG1, TCN1, TCP1, TF, TGFB1, THBS1, THEMIS2, THOP1, TIMM8A, TIPRL, TLN1, TM9SF2, TM9SF3, TMBIM1, TMED4, TMED5, TMED8, TMEM165, TMEM245, TMEM43, TMEM50A, TMEM63A, TMEM87B, TMPO, TMPPE, TMX4, TOMM40, TPD52L2, TPI1, TRAFD1, TRIM25, TRIOBP, TRNT1, TRPC6, TSPAN14, TSPAN15, TSPAN32, TSPAN33, TSPAN9, TSTD1, TTC39B, TTYH3, TUBA1C, TUBB4B, TUBGCP3, TUFM, TXNDC17, TXNDC5, TXNRD2, TYMP, UBE2L3, UBE2N, UBE2Z, UCHL3, UMAD1, UPF1, UQCRFS1, VAPB, VCPIP1, VDAC1, VDAC2, VDAC3, VIL1, VIM, VIPAS39, VNN1, VNN2, VPS29, VSIR, VTN, VWF, WARS1, WASF2, WBP2, WDR5, WDR91, XRCC5, XRN2, YWHAB, ZDHHC20, ZFAND1
Column: 12953_2023_211_MOESM8_ESM.xlsx-Supplementary_Table_2-Unnamed_2
Caption: The entire experimental workflow is shown in Fig. **1**  Additional file 8: Supplementary Table 1. The LFQ intensities for the quantitated proteins. Supplementary Table 2: Information of 793 DEPs (FC<1/1.5 or FC>1.5 and P<0.05). Supplementary Table 3: Information of 12 DMPs (FC<1/1.5 or FC>1.5 and P<0.05). Supplementary Table 4: GO functional fold enrichment of DEPs. Supplementary Table 5: GO functional fold enrichment of DMPs

Genes (12): ACTB, ANXA6, ARPC1B, CLIC1, DBI, GAPDH, H2BC13, ILK, MYH9, NIPSNAP3A, PPIF, TLN1
Column: 12953_2023_211_MOESM8_ESM.xlsx-Supplementary_Table_3-Unnamed_2

Paper: PMC10571336
